Gene lists read by software from the paper's tables and supplementary files (Rummagene). Names were converted to human gene symbols, whatever the organism studied; row order is not kept.

Genes (180): ACADS UQCC2 COQ9 EARS2 FBXL12 COX10 NDUFS1 RHOT2 MRPS26 DAP IMMT ATPAF1 CREBZF AMT GSE1 INTS6L AURKAIP1 TRAF6 SFXN4 P4HA1 HSCB ZNF200 NDUFAF1 MAFF RDH13 GATB THNSL1 MRPS14 FAM162A TYW2 OSGEPL1 RASGEF1C ABHD11 NRDE2 PPA2 REXO2 IDNK CAMTA2 MGME1 ARMCX1 TIMM29 OGDH ELK3 MTFP1 SFXN1 TIMM10 MANBAL DECR1 TMEM223 BNIP3L GLT8D1 ACADVL XPNPEP3 NLN CARS2 PRDX3 MXD1 PUS10 VPS35L ZMAT2 PCK2 IBA57 TXNDC16 MRPL48 ACAT1 BCAT2 DMAC2L EFNA2 POLR1G PCYOX1L MTRFR BCL2L11 ATAD3A CACNA1B CIBAR1 MT-ND4 UQCC3 DDAH2 MOCOS HARS2 SLC6A17 GATM CREB3L4 NDUFV3 POLG2 MAPK11 BDH1 SIAH1 MT-ND4L UQCC5 GCAT AKAP1 NDUFAB1 DND1 ABCB8 SFXN3 CCDC51 NDUFAF4 OMA1 GHITM KCTD18 NDUFV2 DAND5 MIPEP NOL7 TMEM70 ZNF862 GPT2 IMMP1L SARS2 GRPEL1 BPHL IMPA2 EXOG DCAF15 LRRD1 IDH3A AIFM1 ANAPC13 ZNF467 BCL2L1 CMPK2 TIMCC SARM1 TACO1 TRMT61A ALAS1 SLC25A14 KLHL29 MIEF1 HEXD GFER NT5DC3 DBT PPCS KCTD6 FHIP1B THAP3 BRI3BP OAT ETFB TMCO6 SLC25A4 CPT2 UBE2H GRK6 DARS2 PHYHIP UGT8 ARG2 DEPP1 PCMTD2 CWC15 GLUL COA5 SLC25A46 LRRIQ4 AREG IARS2 MTHFD1L C2orf68 MMAB INTS14 NADK2 TRIM3 SMG9 AMMECR1 MCAT NDUFA8 GTPBP8 FAM171B ALDH7A1 TOMM34 D2HGDH SIRT5 SIRT1 PDF PIK3CA COX5B ABCB6
Column: ppat.1011829.s006.xlsx-Mitochondria_table-Gene

Genes (203): PLEKHJ1 AMMECR1 LACTB MGARP L2HGDH GSTP1 SDHAF4 DLD MTARC1 TOMM40 NAT14 KHDC1 PPCS PCMTD2 ETFB UQCC2 MRPS6 ATPAF1 CREB3L4 ICA1L AK4 MTCH2 SP9 NDUFB1 DAND5 DAP SLC9B1 ME2 HKDC1 MPDU1 OAT MPST MIMS1 NUDT9 HEATR6 SFXN3 PGF SLC41A1 PHYHIP TST HIVEP1 PPIF IMMP2L FBXW5 MRPS16 WDR70 P4HA1 UBE2H AREG COQ5 DMRTA2 NDUFV3 COQ3 FKBP10 DHFR TLR2 PGM2L1 KCNMB3 MAFF MOCOS LRRC57 CD72 TIMM50 SDHAF1 FAM110B MORN1 GRPEL1 IDNK ARMCX2 CKS2 MRPS31 RAD51C CSPG5 CCDC90B DECR1 SLC25A27 TNFRSF19 UQCRC2 MCL1 PCDHAC2 COQ4 NDUFS1 GLCE REXO2 PDP2 NDUFS8 KCTD18 SLC25A25 HK2 POLG2 AK3 GPN1 ZNF678 LRP12 BPHL OXCT1 TP53 FKBP9 ACO1 AARS2 FAM162A NT5DC3 SUCLG2 VASN MTFR1L CYCS ZDHHC11 FKBP8 POLR1G BDNF MRPL36 LRIT3 GLRX5 PC DNLZ AASS SLC44A1 KCNH3 TEX10 DARS2 ZNF862 PLEKHO1 TMEM223 CISD1 OMA1 CPOX ARID4B PPA2 FAM171B APBB2 ACADSB NDUFS2 HMGN5 TRAF6 KIAA0930 SLC22A5 METTL4 TRMT61A MPC1 HEATR1 EIF4EBP2 GTF3C4 HPDL CHCHD5 SPACA9 GATM RRP15 NNT BTN2A2 DND1 CARS2 TRIM3 PCDHA5 SOD2 CHAC1 ARL9 LRRD1 SLC6A13 EFNA2 GLUL IARS2 SIRT1 PLK2 TOP1MT MXD1 CPT2 NDUFB4 SLC25A46 MTRFR YRDC BCL2L11 FIRRM BNIP3L ATAD3B TIMMDC1 SMG9 ZNF26 MFF CTDSP2 ECHDC2 PYROXD2 HSCB HSDL2 UQCC5 SLC25A44 COQ8B PPP1R3E MIGA1 ABCB8 IMPA2 SUPV3L1 SLC25A4 PITRM1 HHIPL2 SNX19 SDC3 RASSF8 ELMOD3 OGDH CREBZF BCKDHB COX14 GPD2
Column: ppat.1011829.s008.xlsx-Mitochondria_table-Gene

Paper: PMC11045090
